Paper: PMC9899407
Source: Rummagene, which extracts columns of genes from supplementary tables. Genes are given as human symbols even where the study used another organism, and not in the table's order.

Column: 12935_2023_Article_2865.nxml--Target
Caption: High rate of the cancer mortality and incidence has become a global health challenge [**1**]  Molecular targets of miR-216a during tumor progressionsACTL6AJAK-2PTENJAK2JAK2/STAT3MAPK14KIAA1199/CEMIPPTEN/ Smad7PTEN/AKTWT1BCL-2WntLGR5YB-1YBX1BRD4HMBG3KLF12BCL-2/ KLF-12SOX5DANCRZEB1RUNX1beclin-1MAP1STPT1/mTORC1BCL2L2CDK14BTG2TLR4TRL4COX-2/ALOX5HK2RAP2BCDC42PAK2PKCαCOPB2AQP4TSPAN1KIAA0101
Genes (26): ACTL6A, AQP4, BCL2L2, BECN1, BRD4, BTG2, CDC42, CDK14, COPB2, HK2, JAK2, KLF12, LGR5, MAP1S, MAPK14, PAK2, PCLAF, PTEN, RAP2B, RUNX1, SOX5, TLR4, TSPAN1, WT1, YBX1, ZEB1
